Paper: PMC7749546
Source: Rummagene, which extracts columns of genes from supplementary tables. Genes are given as human symbols even where the study used another organism, and not in the table's order.

Column: JCSM-11-1509-s001.docx-1-Gene
Caption: 500 μL of either organoid Medium ‘a’ or Medium ‘b’ (see Supporting Information, Table **S1**)  Table S1: Organoid growth medium Table S2: Composition of smMIPs panel* Table S3: qPCR human primers Table S4: smMIPs data Table S5: KRAS mutation analysis of parent tumours in relation to KRAS mutation status of organoid cultures Table S6: TP53 mutation analysis of parent tumours in relation to TP53 mutation status of organoid cultures  Click here for additional data file
Genes (30): AMELX, ASXL1, BRAF, CALR, CBL, CSF3R, DNMT3A, ETNK1, EZH2, FLT3, IDH1, IDH2, JAK2, KIT, KRAS, MPL, MYD88, NOTCH1, NPM1, NRAS, RUNX1, SETBP1, SF3B1, SRSF2, TET2, TP53, U2AF1, WT1, ZFY, ZNF185

Column: JCSM-11-1509-s001.docx-2-Gene
Genes (10): B2M, CCL2, CXCL8, GDF15, IL1A, IL1B, IL6, LIF, PPIA, TNF

Column: JCSM-11-1509-s001.docx-3-Gene
Genes (5): CBL, CSF3R, EZH2, KRAS, TP53
